Paper: PMC6962552
Source: Rummagene, which extracts columns of genes from supplementary tables. Genes are given as human symbols even where the study used another organism, and not in the table's order.

Column: NIHMS1544279-supplement-2.xlsx-Table1-Unnamed_4
Caption: edited alleles, followed by diverse short insertions/deletions (indels; Fig. 1e, Extended Data Fig. 1a, **Supplementary Table 1**)
Genes (7): SMNDC1, SMG1, SNRNP70, MBNL1, SRSF3, CPSF4, HPRT1

Column: NIHMS1544279-supplement-2.xlsx-Table2-Unnamed_3; NIHMS1544279-supplement-2.xlsx-Table3-Unnamed_3; NIHMS1544279-supplement-2.xlsx-Table4-Unnamed_2; NIHMS1544279-supplement-2.xlsx-Table5-Unnamed_2
Caption: edited alleles, followed by diverse short insertions/deletions (indels; Fig. 1e, Extended Data Fig. 1a, **Supplementary Table 1**)
Genes (344): PDLIM7, CRACD, FOXP2, SAT1, ATAD2B, RBM4B, CREB1, ROBO2, WBP1, USP15, PRPF3, ABCC5, GPCPD1, SLC4A10, RSRP1, TPM3, TRIT1, SRSF4, RAB5A, SREK1, NISCH, SMNDC1, BIRC6, TP53BP1, SRRM2, ARHGAP21, DDX46, ASXL3, CPSF4, MIER1, DENND4C, BRD1, TIA1, STAU2, SAP30L, PPM1K, DHX9, NRG2, FAM193B, SMG1, TRA2B, ARIH1, AP1S2, ACTR2, GLRA2, FOXP1, ATP11C, PRPF39, ZNF207, AREL1, YTHDF3, CLK4, ARFIP2, MBD6, NRDC, THOC1, FBXO8, ANKRD12, LIN7A, PPP3CC, HERC4, SRSF11, SNRNP48, ZRANB2, TPM1, FAM76B, SYT7, PRUNE2, RUMY2, TMPO, SORBS2, TSC22D2, GRIA4, HNRNPD, PIAS2, ASCC2, PHLDB1, IDE, HDAC1, NKAIN2, NDST4, C12orf42, PCNP, CSTPP1, RBM3, LHX6, RPS6KB1, NRXN3, SETD2, EYA3, TIAL1, C1orf52, SRRM1, PUM2, RBM18, SLC25A36, VPS13B, MACROH2A1, BTRC, AKAP8L, PLEKHA5, DPP8, SON, CNOT2, ZZEF1, HECTD2, MEMO1, U2AF2, ACIN1, CELF2, PPP4R4, RBM24, LUC7L, TASP1, PEX5L, CDK19, CYFIP2, CYRIB, PPP4R3A, EPHA4, TRIM46, GAD1, NTNG1, SHANK1, ZNF521, CUL3, TRA2A, UBE3A, ARHGEF10L, AIFM1, CHTF8, KPNA1, NPEPPS, NOVA1, SRSF5, PRPF40A, PKP4, SF3B1, BNIP2, NEK9, DHX30, TLK1, SCN8A, SLC20A1, ADAMTS6, RLF, HNRNPH3, GNPDA2, CACNA1A, MTX2, MSRA, MRPL43, ERCC6, CCAR1, SENP1, CHD6, CASP2, NAA15, BNC2, EIF4A2, TMEM39A, SNAP23, IKZF2, SRSF6, MBIP, ST7, REEP3, USP24, REV3L, ARID4B, ZNF410, UBR3, CCNL1, BRPF3, RBM41, MYB, ADGRL1, TCERG1, SCAI, HBS1L, DOCK9, ZNG1B, RAP1GDS1, EZH2, SNX6, DNAJC7, FUBP1, SRPK2, HMGXB4, TANK, BRD8, HNRNPL, FLOT2, ZNG1F, FAM53C, CACNB4, BCLAF1, FGFR2, SLC16A10, CDK14, LUC7L3, SP4, TPTE, ZFHX4, SMG7, DLG1, CTDSPL2, UBP1, SMARCA2, CAMTA1, TCF7L2, CPSF7, RAD51B, NKX2-1, TAPT1, P4HA1, HNRNPLL, SIRT7, DMTF1, SF3B3, SYT14, USP7, PTPRA, HCFC2, KTN1, ANKRD10, SLC8A1, FBXO3, TCF12, DDX17, NKTR, ARGLU1, UHRF2, DPP9, RPS6KA3, DDX39A, IP6K2, CELF4, SYNGAP1, ARIH2, GLS, CCNL2, AHCTF1, RBM25, RBM39, RELCH, CALU, ITSN1, SRSF7, SRRT, WDPCP, NF1, KLHDC10, PSME4, SNAP25, DLGAP4, ATF2, MSANTD2, EPC1, GRIA3, THAP12, PRKAG2, PRP4K, HNRNPDL, SRSF3, CREBZF, CAMK2G, MAX, FBXW11, INTS6, U2AF1, VCAN, HDGF, ZNF143, HYCC2, PRPF38B, MBTD1, MBD2, CDIN1, NT5C2, ILF3, USP28, CHD9, AGBL5, MCU, TRNAU1AP, OPN5, ZNG1A, IVNS1ABP, SNRNP70, MPPED2, RSBN1, ZNF821, RORA, GRIA2, LUC7L2, SLC25A12, ESCO1, RSRC2, DZIP1, RETREG3, SRSF2, FNBP4, MEAF6, PHF12, DNAJC13, MATR3, R3HDM2, ZDHHC20, SZRD1, CHD2, ADGRL2, WNK2, NOL4, EMID1, VPS54, PPP2R2B, NAA16, HNRNPA2B1, CDC42BPA, YAF2, RCOR3, WSB1, SETD5, PUM1, MECP2, GARNL3, YWHAB, PAN3, MSL1, ARPP21, MBNL1, SIRT1, KMT2E, JMJD6, CCNT2, HNRNPH1, SYTL2, TUT7, NRG1, NFAT5, ZDHHC17, PPP2R2A, ZNF280D

Column: NIHMS1544279-supplement-2.xlsx-Table2-Unnamed_6
Caption: edited alleles, followed by diverse short insertions/deletions (indels; Fig. 1e, Extended Data Fig. 1a, **Supplementary Table 1**)
Genes (343): PHF12, CELF4, SRRT, TPM1, RSBN1, ZNF521, RUMY2, ATF2, ARID4B, ATP11C, PRP4K, TIA1, AHCTF1, GRIA3, BCLAF1, CAMTA1, PIAS2, CDK14, RBM24, UBR3, R3HDM2, NRDC, TRIT1, NRG2, NOL4, SF3B3, P4HA1, DMTF1, REEP3, ST7, PRKAG2, RPS6KB1, INTS6, VPS13B, RAP1GDS1, DLG1, SLC20A1, SNX6, SHANK1, BRD1, YTHDF3, MBD6, DZIP1, TCF12, MATR3, LIN7A, WDPCP, DHX30, ASXL3, MEAF6, CACNB4, YAF2, PUM2, SMNDC1, SAT1, C1orf52, HNRNPDL, NRG1, RAD51B, CALU, CSTPP1, PHLDB1, CACNA1A, GLS, RCOR3, U2AF2, DDX39A, CPSF4, ARFIP2, SMG1, TANK, CDK19, SNAP25, EPC1, AREL1, SRSF5, LHX6, NKX2-1, KTN1, CAMK2G, EMID1, RAB5A, RSRP1, RBM4B, CTDSPL2, RSRC2, SRPK2, ZNG1A, FOXP1, NFAT5, ANKRD10, TRA2A, HNRNPLL, ZNF821, CASP2, TP53BP1, BNIP2, FBXW11, IDE, TUT7, PLEKHA5, ARIH2, EYA3, SETD5, SF3B1, PRPF39, MBNL1, ERCC6, CLK4, NAA15, CCAR1, NKAIN2, CDC42BPA, HYCC2, EIF4A2, NTNG1, SREK1, MYB, GRIA2, SLC16A10, USP24, SMG7, ARIH1, SRRM2, ACTR2, ITSN1, CNOT2, PUM1, CREBZF, MRPL43, SZRD1, ZRANB2, CCNL1, MAX, SIRT1, CHD9, NEK9, HECTD2, EPHA4, AGBL5, FNBP4, ADAMTS6, ZNF143, WBP1, MECP2, ZNG1B, USP15, LUC7L, ARHGEF10L, DLGAP4, C12orf42, THOC1, TMEM39A, DPP9, ACIN1, TPM3, ESCO1, SIRT7, FAM53C, NOVA1, PSME4, SYT7, PTPRA, HNRNPL, PDLIM7, ARGLU1, BTRC, THAP12, LUC7L3, GARNL3, EZH2, FAM193B, SRSF7, ZNF280D, SORBS2, SNRNP70, IKZF2, SYT14, REV3L, RBM25, SRSF11, HBS1L, DDX17, WNK2, PRPF3, MEMO1, SON, RELCH, SETD2, PPP3CC, ATAD2B, ARPP21, SRSF6, NISCH, FAM76B, GNPDA2, ZFHX4, RBM3, MCU, OPN5, TSC22D2, ADGRL2, LUC7L2, ILF3, MSL1, UBP1, KPNA1, RETREG3, FBXO8, CCNL2, CDIN1, UBE3A, DNAJC13, HNRNPA2B1, TLK1, PPM1K, ROBO2, HNRNPH1, SAP30L, DPP8, MBTD1, MSRA, RORA, DDX46, FGFR2, TASP1, AIFM1, BRPF3, ZDHHC20, VCAN, AKAP8L, SP4, MTX2, ZNF410, RBM39, NT5C2, HCFC2, PKP4, USP7, TAPT1, PCNP, CELF2, CHD6, PRUNE2, AP1S2, MSANTD2, IP6K2, SENP1, TCF7L2, CREB1, PPP4R3A, KMT2E, ADGRL1, DHX9, TCERG1, FLOT2, TRA2B, CCNT2, ABCC5, HMGXB4, NPEPPS, FOXP2, PRPF38B, MBD2, DOCK9, TMPO, STAU2, CYFIP2, DNAJC7, ANKRD12, SMARCA2, FUBP1, GAD1, PPP2R2B, YWHAB, SCN8A, BNC2, PPP4R4, ASCC2, SYTL2, WSB1, PEX5L, TRNAU1AP, SRSF3, MIER1, CHD2, USP28, GPCPD1, VPS54, GLRA2, HERC4, UHRF2, NF1, CHTF8, CYRIB, HNRNPH3, U2AF1, KLHDC10, GRIA4, JMJD6, RBM18, HNRNPD, SNRNP48, FBXO3, PAN3, RBM41, SCAI, BIRC6, SRSF2, ZNG1F, SLC25A12, ZNF207, PPP2R2A, HDAC1, SLC8A1, ZDHHC17, MACROH2A1, RPS6KA3, HDGF, BRD8, NAA16, CUL3, RLF, SNAP23, NDST4, ZZEF1, ARHGAP21, TRIM46, SLC4A10, NKTR, MBIP, MPPED2, SRSF4, TIAL1, DENND4C, PRPF40A, SYNGAP1, CPSF7, NRXN3, SRRM1, SLC25A36, IVNS1ABP, CRACD

Column: NIHMS1544279-supplement-2.xlsx-Table8-Supplementary_Table_8_Sequences_of_pgRNAs_used_in_validation_experiments
Caption: edited alleles, followed by diverse short insertions/deletions (indels; Fig. 1e, Extended Data Fig. 1a, **Supplementary Table 1**)
Genes (22): PPP1R12C, DPP9, HPRT1, SRSF2, SF3B3, MBNL1, SNRNP70, SRSF7, SMNDC1, CPSF4, SCN8A, SRSF5, CLK4, SMG1, U2AF1, SHANK1, RPL18A, EPC1, CSPG4, KTN1, SRSF3, MET
